Paper: PMC3713456
Gene lists read by software from the paper's tables and supplementary files (Rummagene). Names were converted to human gene symbols, whatever the organism studied; row order is not kept.

Column: elife-00299-supp1.xlsx-Table_1-Unnamed_2
Caption: Interactive Results Tool (which is also available to download from Zenodo and shown within **Supplementary file 1**)  Compilation of the tables and figures (XLS).This is a static version of the Interactive Results Tool, which is also available to download from Zenodo (see major datasets).DOI: http://dx.doi.org/10.7554/eLife.00299.013
Genes (69): PPIE TPM2 YBEY SF1 FBLN5 GLMP NT5DC3 FGD2 CLEC12A LRRC25 DYNLT1 GM2A PAM NAPSA ADGRE3 MED4 TRPC4AP LEMD3 DHRS9 DSTYK CD151 CAT RABEP1 NECTIN2 NSG1 BTN3A2 IRF5 NAAA ATP13A1 PYGB RPA1 ACTA2 C3AR1 TAP2 HLA-A LPCAT2 SLC25A29 LILRA3 ABCA7 FHL3 AGPAT2 IL18RAP UCP2 CDA RAP1A PRKAR1A LST1 GRINA HLA-DQA1 TMEM176A RRP7A VASH1 PJA2 TIMM10 SLC22A16 NFXL1 EEF1AKMT3 MARCO OAS1 SERPINE2 HERC2 PRORP CD36 RPL14 RAB3IP DIP2A HMBOX1 HOXB2 CHST13

Column: elife-00299-supp1.xlsx-Table_2-Unnamed_2
Genes (31): FLCN CDA CLEC4F VASH1 CLEC4C ANKMY1 PRUNE2 H2BC5 HLA-C IRX3 SMG7 SNX29 PEX6 TAP2 ATP5MK C3AR1 MRPL43 FBXL5 LEMD3 IRF5 HLA-DQA1 JUP HOXB2 CYP27A1 MTRR MED4 DYNLT1 ENC1 PRORP KCTD10 RBM43

Column: elife-00299-supp1.xlsx-Table_3-Unnamed_1
Genes (246): FSTL4 PRR14L CXCR6 KYAT1 CREG1 HERC6 IFI16 CD79B IL4R TNFSF13B WARS1 TDRD7 FARP2 TMEM208 SNRNP25 CD19 MOV10 NAPA FKBP11 GBP2 NCALD VSX2 CASP1 ANKRD33 KCNG1 NMNAT3 IFIH1 KCMF1 MED22 ANKRD22 FBXO9 TRIM22 BANF2 DUSP5 HSD17B12 ANKRD10 LTB JUP IFITM1 NINJ2 SAT2 TRAFD1 ATF5 PIK3IP1 TPGS2 C3AR1 PPP1R16A GCH1 GCNA CARMIL2 SP110 CYFIP1 FGL2 MXD4 ZBP1 SNX29 CASP4 DRAP1 RBMX2 P2RY14 UBE2L6 GLS EML3 STAC2 STAT2 CTSL FCER1G NEXN STX11 IFI35 IFIT3 CAMK2A SWSAP1 TRIM6 SPICE1 PARP12 HELZ2 IRF7 XAF1 ANAPC5 ACOT9 APOL3 CXCR3 UNC93B1 CMPK2 IRX1 PANK2 EIF2AK2 GABBR1 CEACAM1 TAP1 IL17REL SP140 TIPRL ZNF146 GAS6 DYNLT1 FBXO6 CD300A SCARB2 NCOA7 KLHL22 PGLYRP4 DHCR7 COPS3 PTPN6 DHX35 TBC1D2 TLR7 HIPK2 TRMT10B PARP10 CDR2 MT2A PRKAB2 FADD GNA12 C1GALT1C1 MLH1 LYSMD2 BST2 LHFPL2 CD79A PPCDC OAS3 RRBP1 RGL1 STRIP2 RPAP3 MX1 ADIPOR1 BATF2 PRKDC LPGAT1 BLK SBNO2 UBR7 RPS6KC1 LAMP3 MYOF ISG15 RXRG PSMB9 MLKL ZNF684 DDX60 IFI44L IFI30 MCM7 CCR1 LYRM4 TCL1A TIMM44 IL15 MUC6 TRIM56 GBP4 SLC6A12 TOX2 MRPL49 ATXN7L2 TMEM123 STAT1 GMCL1 MERTK AIM2 PNKD BDKRB1 CCDC191 PAOX OTOF RIGI FZD2 CASP5 KDM2B DNASE1L1 PATL1 EPSTI1 KARS1 LAP3 PTPRO IFIT1 TCN2 OAS2 CUL1 JAK2 NPC2 FCRLA PLSCR1 DHX58 FBXO7 TOR1A RTF1 CD74 GPBAR1 LY6E SCO2 BLVRA ISG20 PHF11 ATF3 SAT1 IFI6 ZNF514 ECHDC2 OAS1 UBE2Z OASL TRIM5 AKAP7 IFI44 CCDC24 PTPRA ARPC2 ZC3HAV1 RIPK2 LMO2 AP3D1 SCIMP ZNFX1 IL1RN FRMD3 PARP9 CARHSP1 PARP14 SAMD4A ACTG1 ZNF558 RSAD2 SPATA13 MEF2D CAMK1G MCRS1 GBP5 CCDC92 HERC2 PIBF1 EMILIN2 GBP1 LMTK3 ABCF2 SUSD3 PSME1 MX2 CDK5RAP2 LUC7L
